Paper: PMC5278418 (part 1 of 4)
Source: Rummagene, which extracts columns of genes from supplementary tables. Genes are given as human symbols even where the study used another organism, and not in the table's order.

Column: srep41408-s5.xls-NPC1KO1_vs_WT_PM-Unnamed_1
Caption: Supplementary Table S4
Genes (2370): PKP3, MAGT1, FECH, ECE1, HEXB, STX3, RACK1, UQCRH, LIMS1, GNL3, TIMP1, C1QBP, CAP1, DNAJC5, PTRH2, PDHX, UBTD2, SFXN1, PISD, IMPDH2, SSR3, MACF1, FRMD5, NUP133, FERMT2, GART, ABCF2, SCAMP3, ENG, LAMC1, CBR1, VAT1, DPY19L1, PTGES2, NOC4L, PUSL1, MRPL12, GTPBP10, TXNDC12, TIMM13, EFEMP1, HS2ST1, FLOT2, GGCX, LPCAT3, UGDH, EIF4G2, HNRNPK, FAT1, PCDH7, LSS, HSPA4, COASY, CALR, TOMM7, C3, NME2, RCC2, LAP3, EPS8, NPR1, TIMM23, CHMP5, MRPL43, GNG10, RPS20, RPL19, BLMH, NPR3, LPP, EIF3C, OCIAD2, RDH11, HIGD1A, MRPL18, NDC1, MRPS18A, SRSF4, DDX47, EIF5A, CORO1B, CDC42BPA, LAMP1, MMGT1, PDLIM1, HNRNPH3, NT5C3A, TES, ACBD5, HSPB1, BCS1L, HSPA1B, CCDC127, STX10, EFNA5, FLAD1, SUB1, EIF4A3, SNRPA1, RANBP2, SLC30A6, GOLIM4, RAP1B, CCPG1, SRRT, TPCN1, IQGAP2, OAT, THEM6, GLA, GNAI1, KIRREL1, SWAP70, HACD3, ATP5PB, YWHAB, ARPC2, UFSP2, ITPRID2, LRPAP1, RPS18, HPDL, PTPRA, GSTK1, MCM5, GFM2, ERBIN, SSRP1, RPS16, RHOF, CRAT, RAB11FIP1, RBBP4, PTCD3, NAP1L1, STIM1, ANPEP, APLP2, TNFRSF10B, YES1, VCP, DTYMK, CTSZ, SLC30A1, ATP5F1D, NT5DC3, RANGAP1, UQCC4, PPIB, SF3B1, DNAJC30, ELOVL1, CCDC90B, GGH, TIMM29, FTSJ3, SLITRK4, MFN1, QSOX2, CYB5B, HK1, TMEM109, SUCLG2, ANO10, FKBP11, HNRNPA2B1, RPS23, TXN2, RPL18, DARS2, ATP5ME, EXOC3, MCAT, CANX, CKAP4, MYDGF, SUCLA2, DNAJA1, ACTG1, DUT, DHODH, NDUFAF3, TGM2, CSNK1G3, SLC16A7, MRPS28, MISP, IFI16, TRIM25, OSBPL8, PTPRM, CYCS, NOL9, TRMT112, MRPL33, TMED7, SURF1, NDUFB2, COQ7, UQCRB, NDUFA12, PTGES, SLC26A2, STX12, FUBP1, ITPR2, ERO1A, STUB1, LGALS1, RSL1D1, MRPL44, PNPT1, PAM, RALB, PEX14, SLC44A2, PRKAG1, U2AF2, SEL1L, SLC9A1, CPT2, RPS6KA3, LUC7L3, BAIAP2L1, UGCG, DAB2, NACA, MRPS24, RUVBL2, UBAP2L, GLIPR1, JPH2, EIF4E2, RBM25, SUMF2, RALY, MANEA, DAGLB, GTF2I, BCL2L13, MBOAT7, POGLUT3, MRPL16, CERS2, CPM, RPL7A, RPS10, CCT7, SLFN5, MTX2, DHTKD1, PTCD1, TEFM, SRRM1, PDGFRB, LAMA4, CD58, MRPL39, COX11, UQCRFS1, FASN, DARS1, MRPS18B, FKBP9, APOO, NUP160, DNAJA2, YARS2, TXN, DDX46, MAN2A1, SMOC1, ACTR3, PMPCB, HDLBP, MRPS30, UGGT1, SEC61A1, HNRNPAB, GFPT1, ABCC3, GCDH, NONO, TIMMDC1, KLC1, SRGAP2B, SRP68, IPO9, CLPX, HSPA9, RAB9A, VPS13A, SLC44A1, STRAP, GOSR2, COXFA4, NIPSNAP1, RAB27B, CTPS1, MRPL45, ATP6V0D1, DDX23, ACTR2, HSD17B4, SLC6A9, OXA1L, RPLP0, DIAPH1, ELAC2, RPL6, PLRG1, RAP1A, SGPL1, TACC1, GRAMD1A, SLITRK5, EIF4H, HP1BP3, TIMM21, TUBB8, HINT2, TM9SF3, MCUR1, RAB21, NECTIN3, PRKCSH, DNAJC13, CYP51A1, RAB12, PLCB3, TOR1A, XPO1, PRAF2, PI4KA, PRDX5, CISD1, AHNAK, POLDIP2, LMNA, UQCC6, HSPD1, MAT2A, ST3GAL1, MARCHF5, SLC25A16, EXOSC5, STEAP3, EPHX1, TMEM43, MCM6, ERP29, ALG12, CNN2, NHERF2, MTFMT, IGSF3, AKR7A2, CACYBP, HNRNPDL, POLG2, SLC26A6, COX7A2L, EPB41L2, MESD, DDX28, CPSF7, SDC2, NPC2, PDCD6IP, STIP1, CD320, HSD17B12, KRAS, RAVER1, DPM1, SLC27A2, CFL1, EXOC2, WDR12, DSP, ARF1, MRPL17, EMC1, PLD1, P4HB, EGFR, NR3C1, DBT, MARS2, RFTN1, CLIC4, RPL14, EIF6, CRIP2, VCL, MT-ND5, L1CAM, ATP6AP2, CRYZ, CDC42EP1, GFPT2, CLPP, HACD2, RPS9, GOT2, RANBP6, MGST3, TMTC3, NADK2, DNAJC3, ITGB3, LETMD1, YBX1, CTSB, RHOB, ARL1, DNM1L, COLGALT1, DCXR, ATPAF2, RTN4, RPS14, ITGA6, MT-CO1, RPL11, EIF5, CYFIP1, DCAKD, CSRP1, MTPAP, CUX1, COQ5, ACTN4, KIDINS220, CD81, MYH9, YARS1, KPNB1, ISCU, VPS35, SACK1H, COL1A1, STEAP4, ALDH3A2, GRHPR, CD276, ACAA2, NDUFA6, MRPL13, TUBB4B, TOR4A, SPTBN1, ATP2B1, SNRNP200, CNP, RHOT1, NDUFB4, ADAM17, LMO7, SMC4, MYO1C, TMEM205, BPNT2, THOC2, RPL27A, UBR4, RAB5C, SPTAN1, PRPS1, MRPL11, SLC25A20, DDX3X, ATP1B1, PEX3, PLOD2, MAVS, PGK1, ANKLE2, HNRNPL, B4GALT1, PSMC5, PPFIBP1, HSPA8, PRCP, ITGB5, ECH1, RUSF1, MYO19, ACTR1A, RDH10, MTCH1, ATP5IF1, SHKBP1, RAD50, DCBLD1, MTHFD2, METTL15, LANCL1, NDUFB6, SF3A3, RAI14, ACSF3, ARPC1B, PDIA4, STK26, DHRS7, MRPL14, SELENOS, DHX9, SEC63, TSPAN6, RPS8, PPIC, IDI1, MRPS9, MAN1A2, RAB1B, GNL3L, RPL38, SLC25A24, TMEM192, EEF1A1, IPO7, OGDH, GPX1, NAPA, PTRH1, TECR, SLC25A15, CXCR4, COQ9, FDX1, PGRMC2, PYROXD2, HNRNPA3, MYORG, B4GALT7, SLC35B2, NDUFA11, IGF2R, MRPL19, RPL7, LYRM7, ATP6V1F, MRPS2, RPS29, MRPS5, NID1, NINJ1, RPS19BP1, HADHA, ATP5MF, LGALS3BP, PITRM1, PDF, MALSU1, SLC16A1, GLRX5, RPL34, CD44, P4HA1, TMEM209, FUS, TMX2, FASTKD5, CPSF6, LETM1, MCUB, LPCAT4, ITGB1, ZC3H15, SLC25A25, RPL36, DOCK11, CD109, AIDA, GANAB, BSG, PCCB, UTRN, RTN3, GPX8, ITGA2, PSME1, FADS2, COL3A1, STOML2, LPCAT1, EBNA1BP2, LCLAT1, ROR2, STXBP2, MIA2, NUCLEOLIN, PARVA, TIMM50, TAGLN2, LAMB1, ANLN, SORT1, VARS1, ITGA5, PDHA1, GTPBP3, ATP2B4, C8orf33, EARS2, SEC22B, ME3, VDAC1, BANF1, MYADM, CD99L2, SNTB2, FAHD2A, AKR1C2, PCMT1, ACLY, TDRKH, NDUFC1, NRP1, SLC39A7, CAMLG, FKBP3, SSR1, DSTN, AFAP1, HCCS, SUCLG1, ME2, CYC1, SERBP1, CDC42BPB, SKIC2, U2SURP, PLXND1, GNAQ, NUP107, NT5E, CHST14, SOD2, SF3B3, OXSR1, RAB31, HLA-DPB1, IRF2BP2, SCO2, ACAP1, PIGS, TIMM10B, CGREF1, PYCR2, NIBAN2, FOLR1, MRPL2, ILK, MRPL57, ARCN1, CAVIN1, FLNA, ATP1A1, PSMD3, ALDH9A1, SLC35A2, PRKAR1A, TMED4, ABHD16A, NUP214, RPL4, LYRM4, MYL9, ANXA5, TIMM17A, RPS27A, PDIA3, MRPS6, TRUB2, VAPA, PSMD13, SLC22A5, TFRC, NAP1L4, ATP5F1A, MCM3, PFN1, SEC13, TUBA4A, DPM3, TKT, RPS4X, LEMD2, EDIL3, YWHAQ, CD9, HIBADH, TOP1, COL4A2, RFC5, GDI2, TPST1, TPM1, TRIO, SLC38A1, UXS1, MRPL28, LYPLAL1, ANXA11, LRRC1, NRAS, NDUFS5, HDHD3, STAG2, MRPL23, ABHD11, PRSS23, PBXIP1, GUK1, RPS25, KGD4, MICA, RARS1, EXTL2, CHD4, FADS1, ARPC4, RPS2, ALDH5A1, PICALM, GNA11, PCYOX1, MTDH, UFL1, SAR1B, SLC25A11, RPL35, GALNT1, L2HGDH, PSIP1, ILF2, OSGEPL1, ATP5MJ, IDH3B, SLC1A4, SIGMAR1, GCAT, SDHC, NUDT19, OCIAD1, DNAJC8, RPL24, MYO10, CNPY3, MFN2, MRPL30, PRXL2A, NDUFAF7, PDIA5, TMX3, SYPL1, AP2A2, NUDC, NME3, ETFA, CPD, HABP2, NUDT21, KARS1, COQ3, SEC31A, PIGT, AIP, B2M, IARS2, STX7, ELMOD2, NUP62, THBS1, ANTXR1, SQOR, OPA1, SLC25A32, ESYT2, GOLGA5, ANXA6, PABPC4, CRIM1, TMED10, TMPO, RPL12, ACADS, EPPK1, RPL36AL, RPS24, MTHFD1L, MOSPD2, MRPS23, ANK3, TIMM10, NDUFB8, NXF1, MRM3, GRSF1, SRSF7, ATP1B3, USP5, RELL1, UQCRC1, DAAM1, SNAP23, CARD19, YIF1B, RHOA, ASPH, RPL3, PARL, PPP1CA, ACOT9, MYBBP1A, CLIC1, TMEM256, YWHAE, LMF2, GFM1, RPL37A, SLC39A10, HMGB1, LRRC8D, MPC2, SIRPA, WBP11, IGFBP7, RPL13, MRC2, FAU, ALG1, AKR1C3, HEXA, DDRGK1, ABCB7, SMC2, NUP155, CNPY2, PI4K2A, MRRF, ACSF2, MTFP1, XRCC5, SF3B2, KIF23, ABCB10, ATP5F1B, PRPF40A, EIF3E, MCEE, ADAM10, OXNAD1, H3C1, DDX5, CS, HAGH, MRPL21, UGGT2, PROCR, AASS, RPS3A, DAP3, SDCBP, CHP1, NDUFAF4, WDR3, SNU13, NDUFAF2, GLS, OSTC, HLA-A, S100A11, CTNND1, ATP5PO, RAB24, KPNA4, PLIN3, APP, PDXK, CCT3, PUF60, MYO1E, FARP2, PLA2G4A, FBN1, G6PD, TFB1M, SPCS3, RBM17, LMNB2, RAB3D, TGFBI, TRNT1, MOGS, SMARCA5, RPL10, HIGD2A, RPS15, MRPS22, CSE1L, TMCO1, TPR, RTN4IP1, HNRNPC, OMA1, DLD, ATP13A1, AHCYL1, CA12, HMOX2, FAF2, UBA1, YWHAG, CMPK1, LAMA5, LRRC59, DDOST, RPN2, FAM120A, DDX42, MAN1B1, PLOD1, HTATIP2, ALG5, CD99, HAX1, PUM3, RTRAF, THRAP3, PSME2, VPS45, DNAJC10, COQ8A, CD70, JUP, TMED3, CDCP1, RDX, AUP1, RAB3GAP2, ARGLU1, SEC23A, MPV17, VAMP3, FMNL2, CLDN1, SMPD4, SND1, PDCD10, MRPL51, SLC7A6, COL5A1, COMT, RALA, PSMC2, RAB1A, ETFDH, BCKDHA, GNB2, PRKDC, PLPP2, RAB11B, TXNRD1, GLIPR2, RRBP1, SRPRA, PRPF6, SMC1A, ALDH1B1, MRPS12, TLN2, POLG, H2AC21, SET, FPGS, CCT2, ABI1, SSBP1, NUP205, MRPL22, RPL28, TOMM20, RBM14, RAB30, PEX11B, SLC7A2, IMMP2L, MBTPS2, RHOG, MGME1, PSEN1, TXNIP, TAMM41, FHL2, IFITM3, MAGED2, COX15, ALDH3B1, PPP2R1A, TMEM223, ZDHHC3, NFS1, PALM, SLIRP, FAM3C, BCAP31, GSPT1, RAD21, CRTAP, DLST, PABPC1, TLN1, NDUFB1, MRPS35, F3, TTLL12, MRPL37, CLU, PSME3, NIPSNAP2, EHD2, CKB, NCSTN, SACM1L, CACNA2D1, HUWE1, LONP1, PDCD6, SCO1, SLC12A2, ATP5F1C, TUBA1B, STT3A, DPYSL3, RPS5, MRPL41, ACAT1, MTIF2, COA3, NPM1, C15orf40, HNRNPM, TMEM160, ADGRL2, ACOT7, PALS1, TM9SF1, ANXA3, GPC1, YIPF3, CAV2, COPE, NQO1, MRPL53, HMGB2, PPIF, ATAD3B, CHORDC1, ARFGAP1, CISD2, P4HTM, RAB14, PGS1, MRPL4, RAC1, NOC3L, ATP2C1, ADCY6, RDH14, LRP1, FUBP3, STBD1, IGSF8, NDUFA2, IGF2BP3, CLTC, FARSB, LMAN2, SLC31A1, RPS11, LTBR, POR, SLC25A22, RPL30, TMEM11, TUBB4A, AP2A1, BAG2, PKM, HLA-C, DIPK2A, LUZP1, CARS2, CDK1, IDH3G, LRRC8A, CDKAL1, NIPSNAP3A, SLC25A10, SEMA3C, ZMPSTE24, GRPEL1, HLA-G, BCLAF1, SRP54, UQCRQ, NOTCH2, CAVIN2, SKP1, CUL4A, POLRMT, CD151, TJP1, HIP1, MT-CO2, NDUFS2, TIMM8A, FARSA, IGFBP4, H4C1, MMAB, AKAP12, MATR3, TGFB1I1, CALU, TNC, PANX1, EPB41, SUPV3L1, PARK7, RAP2A, ANXA2, RAB6A, FARP1, RPL13A, TIMM44, PIGO, AIFM1, SFXN3, ALDOA, NUDT5, TMX1, CAVIN3, SUPT16H, DEK, MPDU1, CPT1A, PEX16, SARS2, SPTLC2, ITGA11, IDH2, PPOX, TRABD, SEC22A, DSG2, FKBP8, RPN1, AXL, HNRNPA1, AKAP1, MECR, RBFOX2, PSMC4, CKAP5, FUNDC2, CHCHD3, ATAD3A, ACIN1, EBP, GNAI3, COBL, MRPS7, TRIP13, ELMO2, SLC7A5, FNDC3B, CCN1, AARS1, VDAC2, MRPS34, NDUFA5, ADAM9, GSTP1, RPL32, RPS26, MRPL47, KHSRP, CSDE1, CDK5RAP1, MYO18A, OXSM, MIMS1, SCAMP2, M6PR, COX5A, EXOC4, NOP10, FUNDC1, RAB10, GLB1, PGAM5, FLOT1, NCAPD2, PDCD4, TARS1, CEBPZOS, ITPR3, ITGA1, ICAM5, HNRNPH1, ARL15, TMEM65, CYB5R1, BAZ1B, CPNE1, PTCD2, NDUFS8, CHCHD6, SDHAF2, MRPL55, FN1, ALCAM, PALLD, PSMC1, TOP2A, UBA52, CAV1, SLC7A1, MCU, NDUFA13, HNRNPUL1, NDUFA9, IQGAP1, LHFPL2, TINAGL1, HSDL1, ATP11C, ERBB2, LAMTOR1, PLXNA1, RPS27, FDFT1, NDUFB7, TSPO, ZYX, SDF2, ECSIT, TOMM6, MRPL34, STXBP1, FAR1, FASTKD4, PRORP, TRMT11, EIF3B, ALDH18A1, SLC1A1, HMGCL, RPL29, CCDC51, HLA-F, CDKN2A, DIABLO, TIMM17B, PLCD3, MDH2, LMNB1, OTUB1, MICAL2, PFKM, DHX30, SLC35E1, TSFM, RHOT2, SUN1, IPO4, MRPS17, TMEM70, GK3, ERAP1, GPATCH4, CELSR1, PPA1, HACL1, YWHAH, TOR1AIP1, SNRPD1, ATP13A3, ALG2, RPL35A, OXCT1, PYCR1, GRN, GNB4, SNRPN, MCCC1, ATP5PD, ERGIC1, HTRA1, GOLGA7, SLC25A3, EMD, MCTP2, PSAP, TAP1, LPGAT1, EZR, SLC25A13, MFF, MGST1, ADPGK, MRPL27, NOLC1, PLS3, WDR1, PUS1, TPM3, COL7A1, PRDX2, MRPL3, RAB18, P3H4, SDHB, UQCRC2, RETSAT, CASK, GSR, PVR, ECI1, PDIA6, ACOX1, CAD, CLCC1, PLD2, NDUFV2, H2AZ2, FUT8, ANXA7, FLII, COL4A1, DNAJC19, TARS2, UBQLN1, MGAT2, LMAN1, TNS3, AGPS, FRG1, NT5DC2, RPS15A, FAM20B, DMAC1, CSNK1A1, PRPF8, FRAS1, EFHD2, GLE1, PIGU, GPRC5A, UMPS, PDCD5, CTTN, P4HA2, PLOD3, MARCKS, EPRS1, LIMCH1, COMTD1, ETF1, MT-ND4, TFAM, TAPBP, ELOB, GHITM, PAICS, NOMO1, EPB41L4A, PPA2, TBL3, SPCS2, TFPI, TAOK1, ENO1, INF2, FBL, TPI1, MTARC1, LPCAT2, PSMD12, HSBP1, GADD45GIP1, CDH13, ACOT13, NHERF1, ILF3, SRP72, LARS1, CADM1, PNN, EPHA7, MANF, GJA1, COL12A1, PTPN2, TST, FDPS, GNG5, TRIM28, SEC24C, NCKAP1, SLC25A6, VKORC1L1, THSD4, EIF3I, COX6B1, SLC5A6, GLT8D1, COX7C, EMC2, SDHA, SLC25A12, CSPG4, FAM114A1, PREB, TRMT10C, NCBP2AS2, NAA15, MARCKSL1, SLC7A11, SNAP29, EIF3F, WARS2, TOMM70, ETHE1, TMEM237, KPNA2, EIF2S3, DNAJB11, ICMT, ELOVL5, APMAP, XRCC6, STX5, GLG1, LYPLA1, CCT8, GRPEL2, ADCY3, GALNT2, PTPRS, VIM, FLVCR1, TREX1, GLRX3, PTPRF, CYB5A, NDUFV3, BCKDHB, MRPL15, LGALS3, MTO1, MACROH2A1, PLSCR1, NAT10, PTDSS1, SAR1A, RPSA, AK2, TBC1D10B, LUC7L2, FADS3, ITGB4, BUB3, APOOL, CALM1, ERGIC3, TIMM9, FDXR, PTDSS2, PDE12, CNIH4, GPI, PAWR, PTGR3, TOMM5, LAMTOR3, RPL18A, SDR39U1, HSPE1, ACADVL, G3BP1, CLMP, EEF1D, RPS6, COX4I1, RAB34, APOB, TMEM33, TMEM201, ATP5PF, JAK1, RAB22A, RETREG3, TMBIM6, TACSTD2, IKBIP, ERMP1, ATAD1, SLC16A3, LDHA, PARP1, SCAMP1, HSP90B1, DLAT, ARMCX1, ATP6V0A1, POFUT1, FLNC, FH, DDX39B, UQCC1, FTH1, SNCA, NPTN, PRDX4, PET117, GATB, PPP1R12A, NARS2, ANO6, CTNNA1, LAMP2, ADGRG1, RPL8, ABCC1, PTPRJ, ALYREF, AK4, VAMP2, BST2, DNM2, DOCK5, MYL12A, HDHD5, MCAM, MYO1B, CCT4, GET3, TOR1AIP2, MTA2, MRPL54, ERH, FAM162A, ECI2, PIP4K2A, KIAA0319L, PLGRKT, NDUFV1, NNT, HPCAL1, HADH, PAM16, TMEM161A, MYOF, IVD, MMP14, MRPS21, MRPS31, RPL21, EEF1G, GTPBP8, COPG1, MSH6, HNRNPU, TMEM126B, GSTM3, NOP58, DHCR7, ELOC, CNTNAP1, RPL15, GPAA1, HNRNPR, VAPB, BCAT2, TCP1, SLC6A6, STT3B, FAP, RBMX, TUFM, NDUFAB1, KRT18, MRPL52, LRRC8C, PPIA, DDX18, CD59, FAHD1, ACSL3, SPTBN2, FAT4, RPS17, FIS1, GNA13, FEN1, PON2, SLC39A6, SCP2, SLMAP, CAPZA2, RBM4B, HNRNPUL2, COX18, HSD17B11, EXOC5, STOM, RPS27L, PTGES3, RPL23A, P3H3, MIA3, ERLIN2, ICAM1, COPB1, KIF21B, SYTL4, SQSTM1, PACSIN3, HSPA5, PRPF19, BZW2, ATPAF1, PMPCA, TMEM87A, MET, MOV10, USP7, LDLR, ITGAV, DRG1, AHNAK2, NDUFS1, ACOT2, ARPC3, NUCB1, CPS1, TNPO1, HSD17B10, MPRIP, CYB5R3, SLC33A2, BCAP29, PFKP, TAX1BP3, EPHB4, RPS13, RRAS, CDC42SE2, AGMAT, PXDN, NDUFS3, PTK7, MRPS15, HCFC1, SLC38A5, MUC1, ECHS1, LOXL2, HPRT1, ARMCX3, EWSR1, TARDBP, RPL26, PKP4, RAB27A, SSR4, ISOC2, MRPS16, BPTF, CEPT1, THY1, NFXL1, FOXRED1, FXN, NME1, SURF4, CNN3, HADHB, NSUN2, ENDOD1, MRPL32, SEMA4B, NGRN, DTNB, MRPL42, ALDH4A1, RAB35, BCAM, CCT5, KIF14, DEGS1, TUBA1C, PLPP1, ALDH3A1, ITGA7, PSMC3, CXADR, PIEZO1, GTPBP4, PKN2, DCBLD2, MCM4, H2AC20, RMDN3, MRPS10, ERAL1, FZD2, HDAC1, ACAD9, ERLEC1, SCARB2, PNPLA4, BASP1, TMEM214, RAB11FIP5, DGUOK, RPUSD3, MAP4, CHCHD2, NDUFB11, PACSIN2, VAMP7, TOMM40, NCEH1, TRAM1, ABCE1, CTSD, EIF4B, PSMD7, SRSF11, SUSD2, CD55, DHX16, FKBP10, EHD1, PGRMC1, GALNT3, NRP2, MSN, RARS2, RRM1, UGT8, MACROD1, PCK2, KIF5B, MPST, HIBCH, ARF4, DHX15, PCSK9, RDH13, DDX17, AFG3L2, SYNCRIP, ARF6, MICOS13, ITPR1, RPL22, DOCK10, S100A4, DDB1, RPL23, POLDIP3, GOLM1, CNNM3, TACO1, MRPS33, B3GAT3, MYH10, ARMC10, WFS1, ACAD10, DDX39A, NDUFA7, SUN2, JAGN1, VANGL1, DNAJC9, SON, SPACA1, CAPNS1, NUCB2, PCNT, NUP210, UQCR10, HSP90AA1, HTRA2, EXOC7, PALM2AKAP2, CROCC, GNG12, CAPZB, PPP1R18, H2BC14, RAB5A, NHSL3, SEC16A, PLXDC2, NDUFB3, CDH2, ITGA3, NPEPPS, CAT, RHBDD2, HSP90AB1, RPL10A, MRPL50, BAIAP2, MCFD2, MPDZ, HMOX1, C8orf82, DKC1, NDUFAF1, NAT14, RPS7, SLC25A4, NPM3, SERPINH1, GIPC1, EFR3A, SEC61B, UBIAD1, H1-5, SLC25A29, CSNK1G1, YWHAZ, ESYT1, SLC39A14, TM9SF2, UTP20, CTNNAL1, TIMM22, ATL3, RANBP1, NEU3, ABCD3, NOP56, CAPRIN1, CBR4, ATP6V0A2, EXD2, NDUFB5, EIF4A1, TXNDC5, AARS2, ALDH7A1, G3BP2, ARL8B, PSMD2, PPT1, DNAH5, COPB2, GOSR1, SLC67A1, UBE2G2, FLNB, HLA-B, HNRNPH2, DST, ABCF1, TMED1, PHGDH, ODR4, LEMD3, COX20, MUC16, XPR1, FNDC3A, PC, ADAM15, SRSF3, ITPRIP, NUDT9, BAG6, MT-ND1, EFTUD2, RAB5B, NUMA1, NDUFS6, DHRS3, NIF3L1, DPYSL2, PODXL, SMC3, TMEM132A, CHCHD4, BRIX1, LNPEP, SLC29A1, VASN, AGRN, AHCTF1, MIX23, PTGFRN, HARS2, TMX4, CHERP, SPR, MMUT, ATXN2L, PRKCA, NDUFS7, FASTKD2, H1-2, SERPINE1, ACADM, DNAJC11, TMEM41A, PGAM1, NSF, NSUN4, TMEM14C, CDC42, HEG1, COX5B, RHEB, EXOG, SERPINE2, EPHA2, GCN1, PDS5A, KDSR, RECQL, SLC2A1, TUBB2A, CTSC, DERL1, MRPL49, UBXN4, NDUFA10, TUBB6, MRPS11, MSLN, RPLP1, HSPH1, ELFN2, MTCH2, EIF3D, CSRP2, SYNE2, PRSS21, ARHGAP17, CLTA, MRPL10, SEC61G, DAG1, RSU1, STXBP3, VASP, EEF2, NOB1, IMMT, ERGIC2, THEM4, CD46, P3H1, RPL5, ATP6AP1, KANK2, TCOF1, SDC1, MUL1, MPZL1, DECR1, SPTLC1, PIGK, RER1, ATG9A, AGK, MRE11, SDF2L1, PLP2, RPL27, FAS, MRPL40, AMIGO2, TPD52L2, GATD3, DHCR24, QPCTL, IPO5, RPL9, TMEM41B, PCCA, GNAS, LRP8, IARS1, PDHB, NDUFS4, RCN2, S100A10, DNAJA3, RRAS2, HYOU1, DHRS1, RP2, TBL2, NCS1, COPA, RAB8A, ENAH, WLS, MED15, FSCN1, PRMT1, COX17, GAPDH, EIF3M, AIMP2, CANT1, LYN, PTPMT1, RRP12, DHRS4, HACL2, ACSL4, ROMO1, TUSC3, NEB, LIN7C, CEMIP2, PXMP2, AP2B1, BMS1, BTF3, TRIP6, CYRIB, U2AF1, AP2M1, MLEC, PDE3A, GAS1, NSDHL, RACGAP1, CLPTM1L, PAK2, NDUFA8, CALD1, MYH14, SYAP1, SLC27A4, CNOT1, RBM39, DHRS7B, NUP93, CLYBL, DLG1, TMEM165, SRRM2, EDF1, RGS19, TMED9, MRPL38, PSMA5, SLC1A5, PNPLA6, EPHA5, LYST, TFB2M, MCM7, EMC3, GCSH, IL6ST, EXOC1, FKBP4, LACTB, MIF, EIF5B, MRPS26, STAT3, XPNPEP3, ACAA1, MPV17L2, SAMM50, KCNN4, DPY30, MTARC2, RHOC, ABCD1, SRPRB, H3C15, ADCY9, CLN6, LAMTOR5, ALDH6A1, UPF1, LGALS8, VLDLR, DNASE1L1, PDLIM5, MIPEP, DPP7, SCD, NOMO2, RAB32, DOCK9, CTNNB1, AK3, DAD1, SCRIB, GOLGA2, SYNJ2BP, VMP1, MTERF3, EMP3, MRPL48, EMC8, SLC39A8, ATIC, SHMT2, CPOX, TPD52, ERLIN1, SCARB1, SLC43A3, MRPL46, ARHGAP1, RAP2C, COA1, FBN2, UHRF1, SH3BP4, SF3A2, NLN, NECTIN2, TOR1B, HSD17B8, NAXE, BCKDK, RAP2B, DBN1, DDAH1, AKAP13, HSPG2, MRPS14, SLC4A7, NIT2, ERP44, ACO2, ABCC4, TMOD3, CMTM6, HNRNPF, SLC3A2, PODXL2, PDLIM7, ANXA1, SPART, ETFB, S100A6, TMED2, VDAC3, PLEC, SLC25A40, RCN3, HLTF, RPS21, PPP1CB, PLXNB2, ATP2A2, ATP5MG, GALNT7, RCC1L, ACTN1, MTG1, MBLAC2, PSMD1, COX6C, TOMM22, SF3A1, MCCC2, COQ8B, STK24, PCBP1, AIMP1, LARS2, NDUFC2, PLAUR, NDUFA3, ANKH, PDP1, SNRPD3, MAP1B, SDHD, YIPF5, RPS12, SEC11A, MYL6, RFC2, VWA8, CDC50A, STXBP5, NEGR1, COX7A2, REEP5, EPB41L1, PLSCR3, MRPL9, S100A9, MRPL1, FSTL1, UQCC2, PRDX6, CAPZA1, OSMR, RUVBL1, USP10, EMC10, PTPRK, SEC62, TRAP1, TNFRSF10A, TXNRD2, SDF4, AAAS, GLUD1, KHDRBS1, PTPN1, KTN1, ALPL, TM9SF4, COX6A1, EIF3A, LBR, SFPQ, COXFA4L3, TMEM186, BTN2A1, BDH1, GOLM2, TPM4, LRPPRC, NCLN, CAND1, BCL2L12, HLA-DRB1, LIMA1, PIP5K1A, GPD2, CENPF, YME1L1, AHCY, PES1, TAP2, MINK1, PFKL, PDE8A, EIF3J, KPNA6, IDH3A, CCDC47, FKBP2, AKR1B1, FASTKD3, ZFPL1, NOTCH3, SLC25A19, NDUFB10, FDX2, MTHFD1, CUTA, CLPTM1, DMD, H3-3A, RAB7A, MTX1, KIAA2013, ELAVL1, RCN1, DOLPP1, CLINT1, RAB23, NFU1, MRPL58, SRC, NOA1, PRDX1, MRPS25, PTP4A1, BZW1, MVP, MRPS27, HSDL2, UACA, H2BC21, ARL6IP5, SPG7, ZDHHC5, SLC25A1, RPL17, HSPA13, EMC7, PTBP1, ABHD10, CSGALNACT1, IER3IP1, DDX1, C2CD2, GNAI2, RPS3, FANCI, SMU1, EIF4G1, HM13, WNT5A, NDUFB9, SOAT1, PSMD11, ALDH2, RAN, SPECC1, MRPL24, DSG1, MT-ATP8, LDHB, MRPL20, BAG3, STX16, FAM234A, RAB2A, PHB1, STX4, TPBG, GOLGB1, PCM1, PRKAR2A, MT-CO3, IGF1R, RPLP2, TMEM126A, TAGLN, DDX21, ATP5MK, SLC12A7, TUBB, ACTC1, EPHB2, MAPRE1, PRDX3, ATL2, PDPR, SCCPDH, CCT6A, PHB2, CORO1C, DYNC1H1, GNB1, DYNLL1, SLC25A5, IFITM2, PCBP2, STAT1, LPL
